Paper: PMC5664429
Gene lists read by software from the paper's tables and supplementary files (Rummagene). Names were converted to human gene symbols, whatever the organism studied; row order is not kept.

Column: 13073_2017_482_MOESM5_ESM.xlsx-TableS4-LSL_cohort_variants-Gene
Caption: ZEB2 (Table 2). Mutations in KMT2D (MIM 147920), NF1 (MIM 162200), and ZEB2 (MIM 23**5**)  Details of candidate variants identified in LSL cohort. Excel worksheet. (XLSX 12 kb)
Genes (33): ACVR1, ARHGEF11, BMP1, CCDC91, CDH2, DNAH5, E2F6, FGF19, GATAD2A, GJC1, GLRX3, JARID2, JMJD6, KMT2D, LATS2, LGR4, LTBP1, MNDA, NF1, NOTCH2, NR2F2, OFD1, PCDHGA2, PCSK6, PLRG1, RAC1, ROCK1, ROR1, SGCG, SMAD7, SMURF1, TBX20, ZEB2

Column: 13073_2017_482_MOESM6_ESM.xlsx-TableS5-_ClinicalCohortLookup-Gene
Caption: LOF variation in 17 of our 27 LSL discovery genes (Fig. 2, Additional file **6**)  Variants in candidate genes identified in clinical look-up cohort (Baylor Genetics). Excel worksheet. (XLSX 79 kb)
Genes (24): ACVR1, ARHGEF11, BMP1, CCDC91, CDH2, DNAH5, E2F6, FGF19, GJC1, JARID2, JMJD6, KMT2D, LATS2, LTBP1, NF1, OFD1, PCDHGA2, PCSK6, PLRG1, RAC1, ROCK1, SMURF1, TBX20, ZEB2

Column: 13073_2017_482_MOESM7_ESM.xlsx-TableS6-HMGDClinVarLookup-Unnamed_6
Caption: a priori candidate genes previously reported as pathogenic in these two databases (Additional file **7**)  LSL cohort variants observed in ClinVar and/or HGMD. Excel worksheet. (XLSX 28 kb)
Genes (55): ADAM10, ALAS2, ANK2, APC, CNGA1, COL1A1, COL3A1, CREBBP, CRELD1, CRX, DDX11, DHCR7, DLL3, DNAH5, DNAI1, DSC2, DSG2, DSP, DYNC2H1, DYSF, FOXC2, GATA4, GDF6, GJA1, GLI3, INVS, KCNJ11, KCNJ2, KCNQ1, KMT2D, LAMA2, LBR, LDB3, LMNA, LPL, MYBPC3, MYF6, MYH11, MYH6, MYH7, MYH9, MYL2, PKD1, PKD2, PKP2, POLR1C, SLC25A13, TBX5, TGFBR2, TMEM67, TMPO, TTN, WASHC5, ZFPM2, ZNF469

Column: 13073_2017_482_MOESM1_ESM.xlsx-TableS1-KnownLSLGenes-Gene
Caption: These loci include those implicated in HLHS (ZIC3, TBX5, CREBBP, ACVR2B, LEFTY2, DTNA, DHCR7, EVC**1**)  Known LSL genes. Excel worksheet. (XLSX 11 kb)
Genes (25): ACVR2B, BRAF, CBL, CHD7, CREBBP, DHCR7, DTNA, FGD1, FOXC1, JAG1, KCNJ2, KRAS, LEFTY2, MKS1, NF1, NOTCH2, NRAS, NSDHL, PTPN11, RAF1, SHOC2, SOS1, TBX1, TBX5, ZIC3

Column: 13073_2017_482_MOESM3_ESM.xlsx-TableS3-_a_priori_gene_list-GN
Caption: role in the development of CVM from a variety of public resources (Additional file **3**)  A priori gene list. Excel worksheet. (XLSX 110 kb)
Genes (1576): ABCC6, ABCC9, ABCD3, ABCE1, ABI3BP, ABRA, ACD, ACKR3, ACO1, ACO2, ACP6, ACSL4, ACTA1, ACTA2, ACTB, ACTC1, ACTL6A, ACTN1, ACTN2, ACVR1, ACVR1C, ACVR2A, ACVR2B, ADAM10, ADAM17, ADAMTS10, ADAMTS14, ADAMTS15, ADAMTS5, ADAMTS6, ADAMTS7, ADAMTSL2, ADD3, ADGRG6, ADGRL4, ADNP2, ADRB1, ADRB2, AFP, AGGF1, AGMO, AGRN, AHI1, AHNAK, AHRR, AHSP, AIF1, AK7, AKAP1, AKAP12, AKAP13, AKAP6, AKAP8, AKAP9, AKT3, ALAS2, ALDH1A2, ALX1, ALX3, AMER1, AMH, AMHR2, AMMECR1L, ANGPT1, ANGPT2, ANK2, ANK3, ANKHD1, ANKRD1, ANKRD23, ANKRD46, ANKS6, ANLN, ANXA1, ANXA5, APBB2, APC, APEX1, APH1A, APLN, APLNR, APOBEC2, ARFGAP2, ARHGAP18, ARHGAP31, ARHGDIA, ARHGEF11, ARHGEF7, ARL13B, ARL6, ARL6IP1, ARMC1, ARMCX1, ARNT2, ARRDC3, ARX, ASCC3, ASNS, ASNSD1, ASXL1, ASXL2, ATE1, ATG5, ATIC, ATP1A1, ATP1A2, ATP1B2, ATP2A2, ATP2B1, ATP4A, ATP4B, ATP5PF, ATP6V1F, ATP7A, ATRNL1, ATRX, AXIN1, B3GALT6, B3GAT3, B3GLCT, B4GALT4, BACH2, BAG3, BAHCC1, BBS1, BBS10, BBS12, BBS2, BBS4, BBS5, BBS7, BBS9, BCAS2, BCL11A, BCL2L11, BCL6, BCL9, BCL9L, BCOR, BECN1, BEX3, BICC1, BICDL1, BIN1, BIRC2, BIRC5, BMP2, BMP4, BMP5, BMP6, BMP7, BMP8A, BMP8B, BMPR1A, BMPR1B, BMPR2, BNIP1, BRAF, BTG1, BTRC, BUB1B, BYSL, C12orf57, CA3, CA5A, CAB39, CACNA1C, CACNA1D, CACNA2D2, CAD, CALB2, CALD1, CAMK2A, CAMK2B, CAMK2D, CAMK2G, CAND1, CAP2, CAPN7, CAPZB, CASP5, CASQ2, CAV1, CAV2, CAV3, CBFB, CBL, CBR1, CBX1, CC2D2A, CCBE1, CCDC25, CCDC28B, CCDC39, CCDC40, CCDC88A, CCDC91, CCL21, CCM2, CCNB2, CCND1, CCNE2, CCNG1, CCNG2, CCNL1, CCNQ, CCR7, CCT2, CCT3, CCT4, CCT5, CCT7, CD320, CD34, CD36, CD46, CD5, CD96, CDC14B, CDC37, CDC73, CDCA7, CDH1, CDH2, CDH3, CDH5, CDKN1C, CDKN2B, CDX1, CDYL, CEMIP2, CENPF, CENPL, CEP290, CEP41, CEP57, CER1, CFAP52, CFAP53, CFC1, CFC1B, CFL1, CGA, CHCHD3, CHD1L, CHD7, CHRAC1, CHRD, CHRM2, CHRM3, CHRNA1, CHRND, CHRNG, CHST3, CHSY1, CIB2, CIMAP3, CIRSR, CITED2, CKMT2, CLASP1, CLDN7, CLEC4F, CLINT1, CLTA, CLTC, CLUL1, CNGA1, CNNM4, CNOT1, CNOT6L, CNPY1, COBL, COL18A1, COL1A1, COL1A2, COL21A1, COL23A1, COL2A1, COL3A1, COL4A6, COL9A1, COLEC12, COLGALT1, COMMD10, COMMD6, COMP, COPG2, COPZ2, COX5A, COX6C, COX7B, COXFA4, CPD, CPSF1, CPSF3, CPSF4, CRB2, CREBBP, CRELD1, CRHBP, CRIP2, CRIPTO, CRISPLD2, CRKL, CRLS1, CRX, CSNK1A1, CSNK1A1L, CSNK1D, CSNK1E, CSNK1G1, CSNK1G2, CSNK1G3, CSRP1, CSRP3, CST6, CSTA, CTBP1, CTBP2, CTNNA3, CTR9, CTTN, CUL1, CUL3, CUX1, CWC27, CWF19L2, CXADR, CXCL12, CYBA, CYBB, DAAM1, DAND5, DAPK3, DAPP1, DAW1, DCAF7, DCN, DDR1, DDR2, DDX1, DDX11, DDX27, DDX46, DDX51, DEGS1, DES, DGCR2, DHCR24, DHCR7, DHFR, DHH, DHX30, DHX38, DICER1, DIP2B, DIS3L2, DISC1, DKC1, DLC1, DLD, DLG1, DLL1, DLL3, DLL4, DMKN, DMRT2, DNAAF1, DNAAF11, DNAAF19, DNAAF2, DNAAF3, DNAAF5, DNAH11, DNAH2, DNAH5, DNAI1, DNAI2, DNAJB4, DNAL1, DND1, DOCK11, DOCK6, DOLK, DPCD, DPF3, DPM1, DPPA4, DPT, DPY19L1, DPYSL2, DRC1, DSC1, DSC2, DSCAML1, DSG1, DSG2, DSP, DST, DTNA, DTNBP1, DTX1, DTX2, DTX3, DTX3L, DTX4, DUSP16, DVL1, DVL2, DVL3, DYNC2H1, DYRK1B, DYSF, DZIP1, E2F4, E2F5, E2F6, EAF1, EAF2, EAPP, EBF3, EDNRB, EED, EFHD2, EFR3A, EFTUD2, EGLN1, EHMT1, EIF2B2, EIF2S2, EIF3D, EIF3E, EIF3G, EIF3H, EIF3M, EIF4A1, ELF5, ELMO1, ELMO2, ELN, ELOC, EMC2, EMCN, EMD, EMILIN3, ENPP1, EOGT, EP300, EPB41, EPB41L2, EPB41L5, EPC2, EPHB4, ESCO2, ESRRG, ETFDH, EVC, EVC2, EXOC6, EXOC7, EXOSC8, EYA1, EZH1, FABP4, FADS3, FAM111A, FAM32A, FANCA, FANCC, FANCD2, FBLN2, FBLN5, FBN1, FBN2, FBXO7, FBXW11, FERMT2, FEZ2, FGD1, FGF4, FGF8, FGFR1, FGFR2, FHL1, FIG4, FIGN, FKBP1B, FLNA, FLNB, FLNC, FLRT2, FLT1, FMO5, FN1, FOLR2, FOXA2, FOXC1, FOXC2, FOXF1, FOXH1, FOXI3, FOXJ1, FOXL1, FOXL2, FOXM1, FOXN4, FOXO3, FRAS1, FREM2, FRG1, FST, FSTL1, FTO, FTSJ3, FUT8, FXR1, FYCO1, FZD2, G6PC3, GADL1, GALNT11, GANAB, GAP43, GART, GAS1, GATA4, GATA5, GATA6, GCOM1, GDF1, GDF5, GDF6, GDF7, GET1, GFPT1, GGA3, GHITM, GHRL, GJA1, GJA3, GJA5, GJA8, GJA9, GJC1, GLCCI1, GLE1, GLI1, GLI2, GLI3, GLRX3, GLT8D2, GMPPA, GNB4, GNB5, GNG11, GNL3, GPATCH8, GPC3, GPC4, GPC6, GPCPD1, GPR153, GPR161, GPRC6A, GPRIN3, GRB14, GRIP2, GRK3, GSK3B, GSN, GSPT1, GSPT2, GTF2I, GTPBP1, GTPBP4, GYG1, HABP4, HACD1, HACD2, HAND1, HAND2, HAPLN1, HAS2, HBE1, HBEGF, HBG1, HCCS, HCFC1, HCN1, HCN2, HCN3, HCN4, HDAC1, HDAC2, HDAC4, HDAC6, HDDC2, HDHD2, HEATR1, HEATR5A, HEATR5B, HEG1, HES1, HES4, HES5, HES7, HEY1, HEY2, HHAT, HHIP, HINFP, HIRA, HMGCR, HNF1B, HNRNPH2, HNRNPLL, HOPX, HOXA1, HOXB5, HOXC13, HOXD13, HPCAL1, HRAS, HSD11B1, HSDL2, HSPA5, HSPA9, HSPB2, HSPB3, HSPB7, HSPG2, HTRA3, HTT, HUNK, HUWE1, HYDIN, HYLS1, ICE1, ID1, ID2, ID3, ID4, IER2, IFNG, IFT122, IFT172, IFT20, IFT25, IFT27, IFT38, IFT43, IFT54, IFT57, IFT70A, IFT74, IFT80, IFT88, IGBP1, IGF1R, IGF2, IGFBP4, IGFBP5, IGFBP7, IHH, IK, IL10RB, IL3RA, ILF3, ILK, INHBA, INHBB, INHBC, INHBE, INTS8, INVS, IPO4, IPPK, IQGAP1, IRF2BP2, IRX1, IRX4, IRX5, ISL1, ITGA8, ITGAV, ITGB1, ITGB1BP2, ITM2C, JAG1, JAG2, JARID2, JAZF1, JPH2, JUNB, JUP, KANK1, KARS1, KAT2A, KAT2B, KAT6B, KCNA5, KCNE1, KCNH1, KCNH6, KCNJ1, KCNJ11, KCNJ2, KCNN3, KCNQ1, KCTD1, KCTD15, KDM5A, KDM5B, KDM6A, KHDRBS3, KIAA0232, KIF13A, KIF2A, KIF3A, KIF3B, KIF3C, KIF7, KIFAP3, KLF13, KLF4, KLF6, KLF7, KLHL21, KLHL31, KLHL41, KMT2D, KMT2E, KMT5B, KPNA1, KRABD3, KRAS, KRI1, KRIT1, KRT1, KRT25, KRT26, KRT73, KRT74, KRTDAP, L3MBTL3, LAMA2, LAMA4, LAMB1, LAMB2, LAMB4, LAMC1, LARGE1, LBR, LCOR, LDAF1, LDB3, LEFTY1, LEFTY2, LEMD3, LEO1, LFNG, LGALS7, LGR6, LHFPL6, LIFR, LIG1, LIMS1, LIMS2, LIN37, LLPH, LMNA, LMNB1, LMO7, LMOD3, LONP2, LOXL2, LPAR1, LPIN1, LPL, LRP1, LRP2, LRP5, LRPPRC, LRRC10, LRRC15, LRRC39, LRRK2, LTBP1, LTV1, LZTFL1, LZTR1, MAML1, MAML2, MAML3, MANBA, MANEA, MANF, MAP2K1, MAP2K2, MAP2K7, MAPK1, MAPK3, MAPK8IP3, MAPKAP1, MARK2, MAT2B, MAX, MB, MBD4, MBNL2, MBOAT2, MCCC2, MCM3AP, MCPH1, MEA1, MED10, MED12, MED13L, MED14, MED19, MED20, MEF2A, MEF2C, MEGF8, MEIS1, MELK, MEOX2, MESP2, MEST, METAP2, METTL16, MFAP2, MFAP5, MFNG, MGA, MGAT1, MGMT, MGP, MGRN1, MIA, MIB1, MID1, MINK1, MIXL1, MKI67, MKKS, MKS1, MLF1, MMP15, MMP16, MMP21, MMRN1, MNDA, MNS1, MOSPD1, MPHOSPH6, MPPE1, MRPS10, MRPS12, MRPS24, MSX1, MSX2, MTBP, MTMR2, MYB, MYBBP1A, MYBPC3, MYC, MYCN, MYEF2, MYF6, MYH10, MYH11, MYH3, MYH6, MYH7, MYH7B, MYH9, MYL2, MYL3, MYL4, MYL7, MYLK3, MYO5A, MYO9B, MYOM1, MYOM2, MYOM3, MYOZ2, N4BP1, NAA10, NAA15, NAA38, NACA, NANP, NBEA, NCBP2, NCF1, NCF2, NCKAP1, NCOR2, NCSTN, NDE1, NDRG4, NDUFA13, NDUFA2, NDUFB2, NDUFB3, NDUFS4, NDUFS5, NEB, NEBL, NEDD4L, NEK1, NEK2, NEK8, NEXN, NF1, NFATC1, NFATC3, NFATC4, NFE2L1, NFIX, NFYC, NID2, NIPBL, NIPSNAP3A, NISCH, NKAP, NKD1, NKD2, NKX2-2, NKX2-5, NKX2-6, NKX3-1, NMD3, NME2, NME7, NME8, NMRK2, NOC3L, NODAL, NOG, NOL10, NOLC1, NOP10, NOP2, NOP56, NOP58, NOTCH1, NOTCH2, NOTCH3, NOTCH4, NOTO, NPC2, NPHP3, NPHP4, NPNT, NPPA, NPPB, NR2F2, NRAS, NRK, NRP1, NSD1, NSDHL, NTF3, NUB1, NUCB1, NUCLEOLIN, NUDT4, NUF2, NUMB, NUMBL, NUP188, NUP54, NUP62, NUS1, NXT2, OBSCN, OCRL, ODAD1, ODAD2, ODAD3, ODAM, OFD1, OGT, OLFM1, OLFML2A, OLIG2, OMD, OPA1, ORAI1, OS9, OSR1, OTUD1, PAFAH1B1, PAK1, PALS1, PANX1, PANX2, PANX3, PAPOLA, PAPOLG, PARD6G, PARP1, PAWR, PAX2, PAX3, PBX3, PCDH18, PCDHGA2, PCMTD2, PCNT, PCOLCE, PCSK5, PCSK6, PDCD10, PDCD7, PDK3, PDLIM5, PDLIM7, PDPN, PDS5B, PDSS1, PDZRN3, PEG10, PELI1, PENK, PEX1, PEX13, PFDN2, PFKM, PHEX, PHIP, PHLDA3, PHYHD1, PI16, PI4KA, PIGA, PIGN, PIGT, PIK3CA, PIK3R2, PIK3R4, PITX2, PKD1, PKD1L1, PKD2, PKIA, PKIG, PKP2, PKP4, PLAC9, PLAGL1, PLCG1, PLEKHA7, PLK1, PLK4, PLN, PLPP3, PLXNA1, POC1B, POGK, POGZ, POLA1, POLL, POLR1C, POLR1D, POLR1F, POLR2M, POLR3F, POPDC1, POPDC2, POSTN, PPIC, PPM1A, PPM1K, PPP1R12A, PPP1R12B, PPP1R14C, PPP1R3B, PPP1R3C, PPP1R3E, PPP2CA, PPP2CB, PPP2R1A, PPP2R1B, PPP3CA, PPP4R1, PQBP1, PRCP, PRDM16, PRDM5, PRICKLE1, PRKAB2, PRKACA, PRKACB, PRKACG, PRKAG2, PRKAR1A, PRKAR2A, PRKCI, PRKCSH, PRKD1, PRKX, PRMT1, PROX1, PRP4K, PRPF3, PRPF31, PRRX1, PSAT1, PSEN1, PSEN2, PSENEN, PSMA6, PSMB1, PSMC1, PSMD12, PTCH1, PTCH2, PTCRA, PTEN, PTGES3, PTK2, PTPN11, PTPN21, PTPRF, PUS7, PYGB, QDPR, QKI, RAB10, RAB11A, RAB23, RAB28, RACK1, RAD21, RAD51C, RAD52, RAE1, RAF1, RAI1, RAI2, RANGRF, RAPGEF2, RAPGEF5, RARB, RARS1, RAVER1, RBCK1, RBL1, RBL2, RBM10, RBM24, RBPJ, RBPJL, RBX1, RCAN2, RCL1, RDH14, RECQL4, REL, RFC3, RFNG, RFX2, RFX3, RGL1, RHAG, RHOA, RHOJ, RIN2, RNF113A, RNF14, RNF20, RNF32, RNF44, ROBO1, ROCK1, ROCK2, ROR2, RP2, RPA1, RPGRIP1, RPGRIP1L, RPL14, RPL7L1, RPS19, RPS3A, RPS4Y2, RPS6KA3, RPS6KB1, RPS6KB2, RPS7, RPSA, RRBP1, RRP1, RSPH1, RSPH4A, RSPH6A, RSPH9, RSPO3, RSRC1, RSU1, RTF1, RUFY2, RUNX1T1, RUNX2, RUVBL1, RUVBL2, RYR2, S100A3, S100A4, S100Z, S1PR1, S1PR2, SAFB2, SALL1, SALL4, SANBR, SASS6, SBNO1, SCHIP1, SCN1A, SCN1B, SCN2A, SCN4B, SCN5A, SDAD1, SDC2, SEC61A1, SELENON, SEMA3E, SENP2, SERF1A, SERINC4, SERPINB5, SERPINH1, SERTAD4, SESN1, SETBP1, SETD5, SETD7, SETDB2, SF1, SF3B4, SF3B5, SFPQ, SFRP1, SGCD, SGCG, SGK1, SGMS1, SHC2, SHH, SHOC2, SHOX2, SHROOM3, SIX6, SKI, SKIC2, SKIC3, SKP1, SLC17A6, SLC25A1, SLC25A13, SLC25A3, SLC25A37, SLC27A6, SLC29A3, SLC2A10, SLC4A1, SLC4A7, SLC6A9, SLC8A1, SLCO3A1, SLIT2, SLN, SMAD1, SMAD2, SMAD3, SMAD4, SMAD5, SMAD6, SMAD7, SMAD9, SMARCA4, SMARCAL1, SMARCD3, SMC4, SMO, SMOC1, SMPX, SMURF1, SMURF2, SMYD1, SMYD3, SNAI1, SNAP91, SNCA, SNF8, SNIP1, SNRK, SNRNP200, SNRPD1, SNW1, SNX10, SNX18, SNX2, SNX3, SNX6, SOCS1, SORBS2, SOS1, SOX17, SOX2, SOX7, SOX9, SP1, SP3, SPAG7, SPARCL1, SPINK5, SPNS2, SPRED1, SPRR4, SPRY2, SPSB4, SPTAN1, SPTB, SRA1, SRCAP, SRF, SRI, SRP14, SRP19, SRPX, SRRT, SS18, STAB1, STAG2, STAMBP, STIL, STK36, STRA6, STX16, STX8, STXBP3, SUDS3, SUFU, SUGT1, SULF1, SULT1E1, SUPT16H, SUPT3H, SUPT5H, SUPT6H, SURF1, SURF6, SVBP, SVIL, SYNPO2L, SYPL2, TAB2, TACC1, TAF2, TAL1, TAX1BP1, TBC1D1, TBC1D4, TBX1, TBX2, TBX20, TBX3, TBX5, TBX6, TBXAS1, TBXT, TCAP, TCF12, TCF21, TCF4, TCF7L2, TCP1, TCTN2, TCTN3, TDP2, TECRL, TFAP2B, TFDP1, TFDP2, TFF3, TFPI, TGFB1, TGFB1I1, TGFB2, TGFB3, TGFBR1, TGFBR2, TGFBR3, THBS1, THBS2, THBS3, THBS4, THOC2, THOC7, TIPE1, TJP2, TLE1, TLE4, TLL1, TLN1, TM2D1, TMBIM4, TMED10, TMEM131, TMEM237, TMEM38B, TMEM50B, TMEM64, TMEM67, TMPO, TMPRSS4, TNF, TNFAIP8, TNFRSF21, TNFSF8, TNNC1, TNNI3, TNNT2, TOMM40L, TOP1, TOP2A, TOP2B, TOR1AIP2, TP63, TPD52, TPM1, TPM4, TPRKB, TPX2, TRAF6, TRAPPC2, TRIM24, TRIM32, TRIM37, TRIM41, TRIM55, TSC1, TSC2, TSC22D3, TSEN15, TSHZ1, TSN, TSPAN12, TSPAN3, TSR2, TTC13, TTC21B, TTC27, TTC7A, TTC8, TTK, TTLL3, TTLL6, TTN, TUBB2B, TWIST1, TWIST2, TXLNB, TXNL1, UBE2B, UBE2E1, UBE2E2, UBE3B, UBIAD1, UBR1, UBR5, UCHL5, UCK1, UGDH, UGGT1, UNC45B, URI1, UROD, USP10, USP15, USP34, USP44, UST, UTRN, UVRAG, VAMP3, VAMP5, VANGL1, VANGL2, VARS1, VCL, VEGFA, VEGFC, VHL, VIT, VLDLR, VPS13B, VPS33B, VPS8, WAC, WASHC5, WDPCP, WDR18, WDR26, WDR33, WDR46, WDR5, WDR6, WDR89, WNT1, WNT10A, WNT10B, WNT11, WNT16, WNT2, WNT2B, WNT3, WNT3A, WNT4, WNT5A, WNT5B, WNT6, WNT7A, WNT7B, WNT8A, WNT8B, WNT9A, WNT9B, WWC2, XIRP1, XPNPEP2, XPO1, XRCC4, YLPM1, YPEL2, YWHAG, YWHAH, ZBED4, ZBTB10, ZC3H15, ZC3H7B, ZCCHC24, ZCCHC3, ZCCHC7, ZDBF2, ZEB2, ZFP36L1, ZFPM1, ZFPM2, ZFYVE16, ZFYVE9, ZIC2, ZIC3, ZIC4, ZIC5, ZMAT2, ZMPSTE24, ZNF143, ZNF326, ZNF469, ZNF480, ZNF528, ZNF534, ZNF585A, ZNF610, ZNF638, ZNHIT3
